Source: Rummagene, which extracts columns of genes from supplementary tables. Genes are given as human symbols even where the study used another organism, and not in the table's order.

Genes (329): RESF1, PDK4, FAM20C, CXCL8, CPEB4, SERINC1, ITGAE, APLP2, CTSB, CHMP4B, CCDC69, CD84, CXXC5, ATP2B1, IFNGR2, MARCKSL1, NAA50, TLE4, THBD, ARL8B, SAMSN1, DENND6A, SH3BP2, ST8SIA4, TIPARP, DOCK5, HBEGF, FAM107B, FUCA1, ANKH, PGPEP1, SWAP70, HAPSTR1, PPM1A, S100A6, KLF3, GAB2, BZW1, GGA2, FLNB, BRI3, SQSTM1, BRD4, DOCK4, SMAD3, PPBP, SHOC2, RB1CC1, ADAP2, TTYH3, NDUFB9, ASPH, RUNX3, TANK, IREB2, ADD3, DENND1B, TMEM167B, SLC7A11, POLR2L, RPL21, SLC43A2, UBASH3B, KRT10, RPS10, CCL7, RPL35A, STK24, DMXL2, CLEC7A, ARHGAP27, CSNK1A1, PIK3R5, TTC19, B4GALT5, ATP6V0B, AAK1, RPS28, DAZAP2, ENG, CD9, HBA1, QKI, RPL37A, TNFRSF1A, LITAF, MBOAT7, AQP9, UBE3A, MGAT1, FTL, CTSA, FCAR, ATP6V1F, PXN, CYRIB, GMFB, CSGALNACT2, TMEM170B, TPST1, RNF181, ADAM9, BASP1, ARL4C, INSIG1, LBR, DSE, TIMP1, LENG8, ACSL4, PLEC, HECA, LGALS3, TIMP2, CD63, RPL7, HIPK2, HSBP1, STK40, KIAA0232, SNX18, BACH1, ATF4, FAM91A1, TLE3, FAR1, ASAH1, HIF1A, CTNNB1, PIKFYVE, RPS29, GATAD2B, FBP1, RNF24, CD55, SLA, RAB8B, CNOT1, AGFG1, RBPJ, UPP1, RPL22, METRNL, ABCA1, SERPINB2, EPB41L3, RPL6, ABHD2, ATP13A3, ANPEP, RPL37, IFNAR2, RNF141, MKLN1, JARID2, MTCH1, RPL38, HBB, TSPYL2, GCHFR, RAC1, C5AR2, KMT2C, MED13L, EIF1AY, HYCC1, CD99, RNF145, MYO1F, TLNRD1, HADHB, LMNA, MMP24OS, H2AC25, SLC44A1, DNAJC5, CXCL16, ZFAND6, SH3BGRL3, PTGES, BRAF, GK5, FOXO3, NRIP1, RPS9, HBA2, GLUL, PPP2R5C, CCDC71L, CARD19, PHC2, MAP3K8, GLTP, RPL39, CERK, MAP3K2, SEC62, TPD52L2, LEPROT, PDLIM7, MAP3K20, CRIP1, S100A10, RETN, TRABD, UBE2B, RPS27, RPS26, FNDC3B, YIPF4, TMEM50A, LGALS1, GADD45GIP1, SMIM3, ARL8A, AREG, CYP1B1, ETV6, SYNJ2, ZFAND3, SKIL, C5AR1, ARHGAP21, MPP1, CD82, PGD, BIRC2, VAT1, CTSD, TBL1XR1, PHLDA1, GPRIN3, SLC6A6, FABP5, LAPTM5, MCUB, FNIP1, ZNF503, PF4, GNG5, TGFBR2, QSOX1, SLC25A3, VOPP1, RIOK3, GNG2, GPCPD1, WDR26, ZEB2, NCBP3, THBS1, BNIP2, LILRA5, SIRPA, RPS21, ZYX, TAB2, GPR183, SDCBP, FURIN, HIC1, PIK3CG, MSR1, NCKAP1L, PTGER2, PICALM, SESTD1, NAMPT, PPP4C, CLU, GPR160, CIRBP, TNNT1, MAFG, GAPDH, RUNX1, ZDHHC20, BLTP3B, SLC23A2, ZFP91, IRF2BP2, S100A12, BCL2L11, IRAK1, VIM, SLC16A6, NCOA3, RICTOR, SNX30, TUT4, SPI1, SRA1, RFLNB, RAB31, P2RX1, IFNGR1, GSTO1, ZMYM2, RIT1, CD300E, RPS4Y1, TOP1MT, UBE2R2, IL1R1, PHIP, CAPNS1, SMOX, CCL2, CTSL, HMGB2, RBM3, SLC25A37, CMTM6, CSNK2B, NR4A3, PFDN1, RFX2, S100A8, SEMA6B, TMA7, SDC2, AGO1, IFI6, LMTK1, HMOX1, ALOX5AP, RAPGEF1, DHRS3, DDX6
Column: mmc4.xlsx-Supp5_Signature-SignatureMyo
Caption: in the MIS-C (CoV-2+) and MIS-C_MYO (CoV-2+) groups, respectively. See also Figure S7 and **Data S3**  Data S3. Differentially expressed genes and the different scores generated, related to Figures 7 and S7The list of genes extracted from SC-RNA-seq data coming from the 3 different strategies used are listed, alongside the different scores generated from Bulk-RNA-seq data

Genes (516): DDX6, AOAH, FCGR2A, DDX21, HSP90B1, SEC62, MYO1F, PHLDA1, RIT1, ANKRD44, CSNK1A1, HLA-F, TPST1, ALOX5AP, CIITA, HBEGF, NCOA3, UPP1, TUBB4B, MAP3K2, CSF1R, RB1CC1, LPP, SLC25A3, FBP1, HSP90AA1, RNF141, GSTK1, SAMSN1, HSPE1, ADGRE5, NCKAP1L, HSPA1A, CD83, UBB, OGFRL1, CD82, PARK7, VMP1, EIF1AY, TMEM176B, CD302, RBP7, TCOF1, HIF1A, XAF1, KLF3, NFKBIZ, TNFAIP3, IL1RN, S100A10, BLTP3B, ASPH, PIK3R5, FAM111A, ATP6V1F, PLAAT4, IRAK1, CHCHD10, DOCK5, RNF24, GPRIN3, PPBP, MSR1, EIF1AX, CSGALNACT2, PLD4, S100A12, CPEB4, SLC24A4, UCP2, IREB2, TMEM170B, AKR1A1, SH3BGRL3, TBL1XR1, GLIPR1, REX1BD, KLF6, CARD16, FAM20C, FGL2, CD300E, PLEC, C1orf162, SMIM3, ITGA4, RNF213, SERINC1, BRD4, AQP9, PILRA, SOCS3, ATP2B1, PIKFYVE, THBS1, NIN, FURIN, PNRC1, GPCPD1, UTRN, MYL12A, SQSTM1, NRIP1, VIM, MPP1, P2RY13, LAP3, GLTP, ZFP36, PHACTR1, IQGAP2, RPS4Y1, DAZAP2, MT2A, PICALM, FTL, SMAD3, VPS13C, NPM1, HIC1, QKI, RASGEF1B, ZNF503, GAPDH, CSNK2B, LST1, MS4A6A, MAFG, ARHGAP27, RNF145, TLE3, C5AR1, RNH1, SKAP2, QSOX1, CANX, EVL, HLA-DQA1, ANPEP, TRIM44, BIN2, SELPLG, CREB5, PTGES, CCL3L1, CXCL8, ARL8A, RNASET2, SLC6A6, FAM91A1, GSTP1, YWHAB, CCL7, GBP1, AIF1, ZFP36L2, ZMYM2, FCN1, TNFRSF1A, GIMAP1, VOPP1, CXXC5, GIMAP4, MKLN1, PPP2R5C, ID2, ATM, RASSF4, BACH1, PDE4B, S100A8, SP110, ADAP2, CYBB, MT-CO2, TAGAP, SLC16A6, CTSB, TIMP2, MS4A7, IL1B, PMAIP1, TRABD, AGFG1, SDC2, MPEG1, HSBP1, CD63, APOBEC3A, ATP13A3, VNN2, HSPD1, ATG16L2, GPBAR1, PSMB9, HBA1, NCF2, CTSZ, CAPNS1, CHMP4B, PRDX1, MNDA, UBE2R2, LGALS2, SDCBP, CPVL, RAC2, HBB, ABHD2, PGD, FOXO3, DYNLL1, SERPINB2, NCF1, CD4, SMOX, FYB1, SRSF7, CD37, CYP1B1, THBD, CCDC69, SELL, LILRA5, SLA, BLVRB, GLRX, ADD3, PSMB8, HAPSTR1, GGA2, ST8SIA4, NAMPT, CD36, HLA-DRB1, TOP1MT, FGD2, HERPUD1, SWAP70, CXCL16, SNX30, KIAA0232, WDR26, VAT1, JAML, LITAF, HBA2, PTGS2, RNASE6, AKAP9, ATF4, ZYX, FAR1, RHOB, POU2F2, BRAF, ANXA5, CD84, CDC42EP3, NHERF1, PYCARD, HADHB, STK24, CD74, TMEM154, SPN, IFNAR2, POLR2L, LENG8, GSTO1, MEGF9, FLNB, KLF4, ACSL4, UBC, ZDHHC20, DAD1, CPPED1, S100A6, TTYH3, TNFAIP2, PHC2, CSTB, FABP5, NAA50, PF4, FOS, GLUL, LSM7, HLA-DQB1, RBPJ, HSP90AB1, SNX18, EIF2S3, TGFBR2, NDUFB9, IRF8, APRT, RICTOR, MTCH1, CST3, LTB, LBR, RFX2, TFEC, HLA-DPB1, DMXL2, ZEB2, PPM1A, RAB8B, CLEC7A, PSME2, EGR1, CTNNB1, SLC43A2, CLEC12A, HLA-DMA, LAPTM5, SRA1, ATP5IF1, DUSP5, ALDH2, DNAJC5, FOSB, GK5, RAPGEF1, ANAPC16, FUCA1, TALDO1, AAK1, RIPOR2, HSPA8, SNX10, TPD52L2, TTC3, COMT, ATRX, SAMHD1, KMT2C, SOD2, MYCBP2, YIPF4, CLEC4E, AGTRAP, TMPO, METRNL, ANAPC5, CASP1, UBE3A, PRELID1, RPS26, CD9, TIMP1, UBE2L6, SESTD1, DUSP2, SEMA6B, PTPRC, UBE2B, JUNB, HLA-DMB, GADD45B, BID, RPS10, HLA-DRA, ARHGDIB, BZW1, CCL3, PIK3CG, IL1R1, ZFP91, BCL11A, ZNF703, IER2, DPYD, MAP3K8, P2RX1, NDUFB2, CTSD, KLF2, IRF1, TANK, AHNAK, TLE4, CLU, SMAP2, PGPEP1, MYLIP, RSRP1, XBP1, HMGN3, GDI2, CX3CR1, CCL2, MARCKSL1, PTGER2, TNFSF10, ZBTB20, CARD19, SIRPA, RFLNB, MT-ND3, NUCLEOLIN, DUT, ERP29, TNFSF13B, OAS1, INSIG1, EPB41L3, NFKBIA, DOCK4, C5AR2, JARID2, APLP2, PDLIM7, KCTD12, TLNRD1, HCLS1, RCSD1, CD48, MGAT1, RNF181, RABGAP1L, RUNX1, GNG5, IFNGR2, RETN, HLA-DPA1, SKIL, KRT10, TXNIP, ZFAND3, IFI6, LYST, BST2, DDX17, SYNJ2, MED13L, PDK4, DHRS3, SLC7A11, SMIM14, APBB1IP, LEPROT, HIPK2, GAB2, SLC25A37, GNG2, RESF1, FCER1A, IGSF6, LY86, NAGK, FAM107B, HMGB2, PRKCB, ABCA1, PHIP, HCK, CD99, BASP1, ATP6V0B, MPHOSPH8, RGS2, DUSP1, B4GALT5, HLA-DQA2, CCDC71L, HMOX1, ENG, CMTM6, LGALS3, SLC44A1, CD52, SH3BP2, CTSL, SPI1, LGALS1, PAK1, DPYSL2, CTSH, TAB2, GIMAP7, JUN, ISG15, CTSS, CXCR4, ITGAE, PSME1, CIRBP, SGK1, RIOK3, SULF2, SRSF5, H2AC25, ALDH1A1, IFNGR1, FCAR, IFI16, TUBA1A, BTG2, TUBA1B, ETV6, AP1S2, NAIP, IRF7, CYRIB, GMFB, SHOC2, FNIP1, HECA, DSE, TIPARP, LRRK2, ADA2
Column: mmc4.xlsx-Strategy_1-Unnamed_0

Genes (447): HK2, MPEG1, IFIT2, C5AR1, RAB10, RPL38, FAM20C, SDC2, WSB1, HSP90AA1, CCL7, C1QA, PPA1, SEC62, FOXO3, H2AC25, ATP6V0B, ZFP91, UTRN, PTGS2, KMT2C, UPP1, DUSP1, SLC43A2, RPS29, GGA2, VNN2, SLC8A1, FUCA1, ADGRE5, SAMHD1, CTSS, HBEGF, GPCPD1, HADHB, SLC11A1, PARP9, SLA, SNX10, CYBB, HLA-DMB, CARD16, JAK2, TNFSF13B, FCAR, ITM2B, CSF1R, HIF1A, FLNB, PTPRC, GNG2, GSDMD, IRF7, RASGEF1B, HLA-DRB1, VMP1, LMNA, CRIP1, CLEC4E, VAMP5, FOSB, YWHAB, CD37, MS4A6A, HLA-DRA, BLVRB, CTNNB1, RPS21, CD52, NFKBIZ, EPSTI1, DUSP6, NAIP, MX1, PRDX1, ZFP36L2, GPR183, CPVL, RNF24, CTSZ, NLRP3, TIPARP, APOL3, MT-ATP6, PFDN1, HILPDA, SLC25A3, HLA-DMA, SELL, HBB, IGSF6, LGALS3BP, GBP4, SKAP2, RPS9, SAMD9L, CX3CR1, FYB1, TPST1, APOL6, RPL37, CD4, PPP1R10, HLA-DQB1, GLIPR1, MED13L, P2RX1, NCKAP1L, OAS2, CAPNS1, JAML, PLEC, EVI2A, TOP1MT, B2M, STAT2, JUNB, SMAP2, HLA-DQA2, RETN, NCF2, NGLY1, PARP14, PSMB9, MS4A7, CTSL, RPL22, BNIP3, CREB5, PILRA, ERO1A, HSPE1, ETV6, CCL3, THBS1, QKI, ITGAE, CNDP2, ATF5, LAP3, AREG, JARID2, TLE4, CYTH4, ATP6V1F, CHCHD10, NKG7, HIC1, SP110, SLC2A3, RPL39, KLF6, OAS1, LGALS3, SLC16A6, IRF2BP2, SAMSN1, JUN, IER2, MSR1, HIPK2, RRAS, PRKCB, HECA, IFI16, HLA-DPB1, MT2A, NCBP3, RPS26, TUBA1A, NAGK, PIK3CG, SOD2, FCER1G, CHMP4B, CDC42EP3, ARL4C, RPS4Y1, IFI35, FCGR2A, PLAAT4, PYCARD, HSPD1, ALDH1A1, ARHGAP27, ASPH, PLAC8, CYRIB, QSOX1, PPP1R15A, GSTO1, ENG, CYP1B1, ANXA5, TMPO, IREB2, IL1RN, TUT4, PIK3AP1, KRT10, RHOB, IFIT3, GBP1, RPS27, GIMAP4, PSME2, CD84, PSMA4, HBA2, DPYSL2, IFITM3, RBM3, CYBA, S100A12, SEMA6B, SLC44A1, STAT1, VOPP1, SULF2, RPL21, GLRX, TNFSF10, LRRK2, SMAD3, RAB31, GADD45B, SLC6A6, SELPLG, IFI44L, S100A8, NDUFB5, DDX21, PNRC1, SNX18, FOS, ANKH, TLE3, UCP2, SLC7A11, SERPINB2, CALHM6, C3AR1, TIMP2, CLU, TXN, ALOX5AP, UBC, KCTD12, BTN3A2, FGL2, BHLHE40, AP1S2, MAP3K20, ADA2, BNIP3L, GBP5, BIRC2, BST2, WARS1, GBP2, PPP2R5C, EIF2S3, VDAC1, TMA7, SH3BP2, LITAF, RPL7, RPL37A, PIM1, CD74, NDRG1, TCOF1, RNF213, ARL6IP5, FAM107B, TIMP1, MARCHF1, CCL2, GPRIN3, RB1CC1, MEGF9, NCF1, RNH1, IFNGR1, ATF4, RPS28, DPYD, DHRS3, SQSTM1, TYROBP, NMI, C5AR2, THBD, TGFBR2, IL1B, KLF2, LCP1, SGK1, HMOX1, ZFP36, PLK3, RNASET2, DUT, AIF1, ADD3, GSTK1, SPN, MAP3K8, MAFG, ZFP36L1, HBA1, ATRX, CD36, SAT1, CTSC, EGR1, TRIM22, SMIM3, BTG2, GPR160, BID, LST1, SAMD9, BCL2L11, S100A6, RIPOR2, BCL11A, TTC19, PGD, LYST, NR4A3, PGAM1, PRELID1, CCDC69, ISG15, IFNAR2, UBE2L6, FKBP4, ANKRD44, EPB41L3, STK24, UGCG, NABP1, FCN1, CNOT1, RGS2, PIK3R5, DBI, SLC7A7, IQGAP2, DDX6, TFEC, TMEM176B, HLA-F, RPL35A, ITGA4, TNFAIP3, FGD2, ZNF503, MNDA, NFKBIA, NCOA3, PHLDA1, AAK1, RAPGEF1, EVL, SCIMP, TYMP, CACYBP, TUBA1B, LBR, AOAH, ASAH1, TPI1, CXCL16, HSPA8, APLP2, AHNAK, TMSB10, HSP90AB1, DYNLL1, GPBAR1, CD9, PSMB8, POU2F2, MX2, FCGR3A, RIT1, ARHGDIB, SERPING1, TAP1, PHACTR1, C1orf162, HLA-A, CCL5, SCO2, CLEC2B, LAPTM5, MTCH1, CTSD, CD300E, PTGER2, APOBEC3A, TSPYL2, TMEM170B, EIF1AY, PSME1, ANXA1, MARCKSL1, HMGB2, KLF4, HLA-DPA1, GADD45GIP1, ADM, LMTK1, PDK1, TAGAP, CD99, HSP90B1, IL1R1, IRF1, MYLIP, CD48, NDUFB2, PHC2, GIMAP7, P2RY13, FABP5, LY96, ALDH2, RPL6, CSTB, RAC2, LGALS1, HSPB1, NRIP1, RUNX3, CLEC12A, DAZAP2, CASP1, HLA-DQA1, IFITM2, LDHA, VAT1, XAF1, CPPED1, BASP1
Column: mmc4.xlsx-Strategy_2-Unnamed_0

Genes (651): PLEKHM2, EPN1, BST1, TMEM50A, TUT4, SNX18, RPS10, HIF1A, CAPNS1, FAM133B, TREM1, LAPTM5, TRABD, ORMDL1, SRSF7, CLU, NFKBIA, PRMT2, TRIM44, SLC43A2, NCF2, APRT, ZNF503, PIK3CG, UBB, ID2, RASSF4, ARGLU1, BLTP3B, MS4A7, HSP90B1, FAM20C, ATP13A3, RPS26, ZEB2, TLE3, CD48, ADGRE5, IFNGR2, HBA2, NR4A2, SLC7A11, GCHFR, PDLIM7, RIOK3, CD52, FOXO3, ALDH1A1, BZW1, GIMAP1, CTSS, FCGR2A, ERP29, SRGN, ARHGDIB, CMTM6, DDX46, SPN, PLIN2, PGPEP1, CARD16, PPP2R5C, DNAJC5, FCGRT, CTSA, PPM1A, FAM111A, RCSD1, ZYX, RAB11FIP1, HBA1, ADI1, GPCPD1, DOCK5, PSMB9, THBD, FGL2, NAMPT, VIM, CLEC7A, RAPGEF1, POLR2L, HECA, EMD, C12orf75, HBEGF, SLC24A4, NAIP, LTA4H, RNASET2, MPHOSPH8, NINJ1, IL1B, IRF2BP2, OGFRL1, FGD2, SH3BP2, BIRC2, ARL8A, RFX2, CYBB, CDC42EP3, S100A6, MT-ND3, ZFP91, PPDPF, CTSZ, PTPRC, CXXC5, TNFSF10, RB1CC1, HAPSTR1, ITM2C, ZFP36L1, RIT1, MGAT1, PXN, FUCA1, SAMHD1, CHD2, CD302, PRDX1, AKAP9, QKI, SMIM3, LBR, GNG5, NPM1, HACD4, CTSL, AREG, SERPINB2, VOPP1, TXNIP, MYL12A, ZFP36, EVI2A, MARCKS, GPBAR1, PDE4B, RAC1, KLF3, DSTN, CD86, ADA2, ZDHHC20, TBC1D5, SMAD3, GLUL, CD82, APEX1, TTYH3, SNX10, CST3, CYBC1, BTG2, GSTK1, GSTP1, SLA, PSMB8, NPC2, PFDN1, TSG101, TPST1, HLA-DRB5, CD4, NCF1, PYCARD, ANKRD44, VPS13C, HLA-E, MYO9B, AKR1A1, OAS1, NAGK, MACROH2A1, ABCA1, MAFG, FOSL2, UBE2B, POU2F2, TANK, ACSL4, CLEC4E, COMT, APAF1, CCDC69, UGCG, TPD52L2, FYB1, XAF1, RNF24, MED13L, SQSTM1, KMT2C, ANXA5, TRAF3IP3, SLC25A37, ZFP36L2, ATP6V1F, PLEKHO1, FURIN, NDUFB2, CREB5, CPPED1, ALDH2, STK40, HLA-DPA1, SHOC2, FAR1, IFNGR1, ZNF703, APBB1IP, DNAJC10, CCDC71L, CALM3, RFLNB, B4GALT5, YIPF4, SELL, MARCKSL1, KLF2, ATG16L2, ITGA4, HSBP1, GABARAPL1, IRAK1, IFNAR2, PNRC1, EIF1AY, SPI1, CAMK1, MS4A6A, TMEM170B, LYST, DOCK2, CCL2, CXCR4, CD63, TMPO, HLA-F, NDUFS6, SWAP70, UPP1, LGALS1, GGA2, TIMP1, AHNAK, NHERF1, SMAP2, GIMAP7, FAM20A, DSE, IRF4, HSP90AB1, LGALS3, MPEG1, RNF145, TLNRD1, PDK4, AGTRAP, TCOF1, LGMN, KRT10, DYNLL1, BASP1, CARS2, PSME2, LUC7L3, TLE4, KIAA0232, P2RX1, NDUFB5, NFAT5, ENG, NRIP1, SELENOH, NASP, TGFBR2, AGFG1, RBPJ, AQP9, EPB41L3, THBS1, CPNE1, YWHAB, EIF1AX, PHLDA1, ADAP2, PILRA, PAK1, HLA-DRB1, ST8SIA4, NFKBIZ, TTC3, ADD3, AGO1, IRF7, CPEB4, RETN, ANAPC16, MMP24OS, CSTB, SYNJ2, SELPLG, ARL8B, RBP7, PHIP, CYRIB, BIN2, RAB8B, BLVRB, ZFAND3, PPBP, FLI1, SOCS3, TMEM154, BRD4, PLIN3, PTGER2, STK24, HMGA1, DENND6A, CCL3L1, NCKAP1L, SEC62, CIRBP, G0S2, WDR26, ANAPC5, BRI3, TNNT1, SDCBP, TNFAIP2, ATP5IF1, CXCL3, SNX30, SLC23A2, HYCC1, STK38, FABP5, PHC2, POLE4, HLA-DPB1, LGALS2, JARID2, IREB2, TALDO1, RHOG, MKNK2, TMEM167B, GABARAPL2, MYO1F, FAM91A1, TMEM176B, GATAD2B, DUSP1, MKLN1, PHB1, CCL3, CSNK2B, UBE2R2, CERK, XBP1, EIF2S3, BNIP2, ALOX5AP, HSPD1, RAPH1, RESF1, CD55, MBOAT7, HLA-DQA2, QSOX1, GADD45B, DDX21, PPP4C, FTL, IGSF6, RAC2, SKIL, LCOR, RABGAP1L, DRAM1, MCTP1, ABHD2, RSRP1, SP110, SULF2, AGO2, FTH1, GLRX, LSM7, CTSH, DUSP5, LTB, ANKRD12, KCTD12, CCL7, CANX, HERPUD1, FOS, FAM107B, JUN, SMIM14, EGR1, GIMAP4, DDX6, CD99, MAP3K8, NDUFB10, AHR, GSTO1, SERINC1, HSPA1A, SMOX, LEPROT, PIKFYVE, DHRS9, CEBPD, ZBTB43, RGS2, CD74, PIK3R5, HLA-DRA, TIMP2, NIN, RNF125, IFI6, GLTP, PTGES, MIS18BP1, ATRX, NCOA3, IFITM3, SOD2, SLC6A6, BIN1, SDC2, NCOR2, GAB2, EID1, CASP1, GMFB, TAB2, GPAT3, IL1R1, ANPEP, TAGAP, PSME1, SEC31A, SRA1, FLNB, BST2, NUDT16, CTNNB1, PRKDC, HMGB2, JAML, PARVG, DUSP2, MPP1, RHOB, RNASE6, C5AR1, S100A10, NDUFB9, HLA-DMA, NAA50, EDF1, MFSD12, SGK1, BACH1, MAP3K2, ENO1, TNRC6B, HIC1, GRINA, SESTD1, CSF1R, SLC16A6, HCLS1, TOP1MT, UBC, ZMYM2, VNN2, FNDC3B, GNLY, ZBTB20, MAPKAPK2, SH3BGRL3, DPYSL2, AOAH, PRKX, CD37, CXCL16, TMBIM4, EREG, BCL11A, CYP1B1, NEDD8, MYLIP, MEGF9, GK5, HLA-DQA1, MSR1, PMAIP1, ATF4, CIITA, LY86, PRKCB, DENND1B, AIF1, BRAF, MNDA, RNF141, MAFB, SKAP2, FOSB, RNF213, METRNL, FNIP1, FCAR, UCP2, LST1, RUNX1, PTGS2, BCL2A1, TFEC, CD300E, UTRN, GDI2, HBB, UBASH3B, HCK, REX1BD, LRRC25, DDX18, SAMSN1, GNG2, LITAF, P2RY13, CSNK1A1, LY6E, H2AC25, GPRIN3, CTSB, GAPDH, C5AR2, ATM, ATP2B1, FCN1, CD9, RNH1, VAT1, MT-CO2, HMOX1, DHRS3, IFI16, CARD19, HIPK2, DAD1, JUNB, EVL, IQGAP2, HSPA8, NARS1, CTSD, MCUB, TNFRSF1A, DDX17, TOP1, HSPE1, ADAM9, ZFAND6, CLNS1A, PGD, FBP1, DUT, CXCL8, AP1S2, AAK1, TBL1XR1, IRF8, SRSF5, PLD4, ISG15, HLA-DQB1, RNF181, VMP1, FCER1A, HSP90AA1, YBX3, LRRK2, TBCA, MBNL1, ITGAE, PARK7, LPP, RICTOR, ASPH, GLIPR1, SLC25A3, HVCN1, DMXL2, PICALM, DOCK4, TUBA1B, ATP6V0B, DAZAP2, RPS4Y1, DPYD, ARHGAP21, COXFA4L3, C1orf162, LILRA5, JAK2, HLA-DMB, RIPOR2, MYCBP2, PF4, SIRPA, LMNA, UBE3A, LARS1, MTCH1, REL, H2AZ1, HADHB, CSGALNACT2, CD36, TNFAIP3, IER2, INSIG1, CPVL, APLP2, TBXAS1, CHMP4B, TUBB4B, NUCLEOLIN, TNFSF13B, SEMA6B, LENG8, ETV6, KLF4, PRELID1, CLEC12A, CD84, NRDC, HMGN3, CD83
Column: mmc4.xlsx-Strategy_3-MIS-C_MYO_CoV-2_vs_CTL; mmc3.xlsx-FigS5C-MIS-C_MYO_CoV-2_vsCTL-Monocytes_cDCs_pDCs

Genes (564): CD81, DUSP6, WTAP, GNS, VMP1, RPS5, DAPP1, LFNG, RPL6, EIF1, MARCKSL1, PSMB9, RPS16, RPS6, FMNL1, GZMA, MS4A6A, FCGR3A, RSL24D1, TCN2, ATP6V0E1, HSPA8, RPL37, PDIA6, XRN1, SLC7A7, PSTPIP2, LYSMD2, ANKRD28, PAG1, RPL9, CSK, RBM3, PSMA4, SELPLG, ADA2, IER2, EEF2, ANXA1, ADAR, DDIT4, CNDP2, SEMA6B, RPS28, SNX9, COA3, RPL21, STAT2, RPS13, CTSC, TLE3, KIAA0930, UQCR10, TMBIM4, ITGAL, HBEGF, LAPTM5, RPS8, DYSF, ZBTB43, RPL38, CD53, TMSB10, NAGK, TRIM22, MYADM, PSME1, PTPN6, RPS27A, ITM2C, SIVA1, GBP5, IRF1, TUT7, RPS27L, MAP3K7CL, RAP2B, IFIT1, RGCC, ICAM3, PSMA2, EREG, TRIM14, RPL26, GBP1, LY6E, OAS2, GLRX, RAB8A, RRAS, HLA-DQA2, PYCARD, RPL7, IFNGR2, MYD88, RBX1, CAPZA1, GPX4, HSPE1, JARID2, CYBA, MARCO, CUL1, BACH1, CARD16, CLEC12A, XAF1, SCIMP, EEF1A1, APOBEC3G, RPS10, IGSF6, ARL6IP5, PSMB8, NOP53, FOSB, HSP90AB1, MNDA, SLAMF7, PIK3AP1, PTGES3, ATOX1, FPR1, CD83, RPS27, RFLNB, RPL29, LCP1, TSPAN14, PPA1, IL1R2, PARP9, ACTB, RPL13A, DOK2, RUNX3, DDX60L, RBMS1, TCF7L2, RBM39, RPSA, ALDH1A1, RPS24, CLU, PTPRC, RPL37A, PPP1R2, HLA-F, GAPDH, MPEG1, ITGA4, EGR3, KCNMA1, NCOA7, CSF2RB, UCP2, APOL1, EIF4B, FCER1A, RPS3, BANF1, GBP4, RPL34, MEF2D, GSTP1, MYOF, DYNLL1, NMI, SERPINB2, ZNF331, MX1, RPL7A, KLF2, NOP10, EEF1B2, CD99, GSDMD, TLR2, LILRB2, TSPYL2, LMNA, RPL18A, RPLP0, COXFA4L3, WARS1, IFITM3, UBC, GABARAPL1, GPR65, TIPARP, TLR4, C3AR1, ATF4, H2AC6, SBDS, CRIP1, PNRC1, PSMB2, PTMA, RAB10, ZEB2, IRF2BP2, FOS, SMCHD1, IFIH1, SHISA5, CSF3R, CHMP5, CARD19, GPR183, RPL32, HLA-DPA1, GIMAP4, ABRACL, RPL24, RPL11, ARRDC3, C1QA, LITAF, SNX10, HIF1A, RPS26, EGR2, SMCO4, CCL4, DPYD, MICOS10, RETN, BLOC1S1, CAVIN2, VAMP8, POMP, CPPED1, CASP4, PIM1, HSPD1, RPL5, CD9, S100A12, SCARB2, CACYBP, CALR, RASGEF1B, CD36, TXN, TUBA1B, CMPK2, PSME2, TNFSF10, HERC5, CXXC5, EEF1D, NADK, NDUFA12, SETX, TUBA1A, TGFBI, MARCHF1, GIMAP6, PLP2, C1QB, TNFSF13B, LGALS3BP, OAS1, GLUL, IRS2, ADAM17, POU2F2, SELL, RPL14, PRR13, CBX6, GNA13, RNF213, FGL2, TRANK1, SPTLC2, SAP30, SQOR, FKBP4, MTHFD2, HSPB1, DYNLT1, NACA, DUSP1, NFKBIZ, ACTR3, HLA-DRB5, MSR1, RPS3A, TOB1, DNAJB6, RPL27A, CXCL16, COG3, CXCL8, OAS3, LGALS3, IFI44L, RPL35A, HAPSTR1, RPS2, C1QC, SAMHD1, ASAH1, PTAFR, RPL23A, THBD, CIRBP, FTH1, RACK1, SECTM1, PDE4B, GPBAR1, PPP1R14B, TMT1A, IL2RG, HERPUD1, DCAF7, MAP3K8, RPL39, RPL8, NINJ1, HLA-A, PRDM1, RPS18, CYBB, STAT1, FCAR, CD40, CCR1, ARPC5, RAP1B, RPLP1, TMSB4X, EVL, LYST, KRT10, TFEC, TPT1, HMGN1, SLC31A2, PHLDA1, SKAP2, EGR1, CAP1, RIT1, MOB1A, VEGFA, FFAR2, RNASE2, SERPING1, PHACTR1, APOBEC3A, RPL30, HSP90AA1, SERPINA1, HNRNPA1, RPS4X, RGS18, BST2, SCO2, TCIRG1, IFI6, C1orf162, PPIF, RPL13, SAT1, RPS14, RPLP2, SEM1, TMEM176B, ADAP2, CCL5, SLC8A1, RIGI, ZFP36L2, FKBP5, C2, GBP3, RPL10A, PLEKHO1, SP110, TAP2, NXT1, BLVRA, RHOB, DPYSL2, BTG1, USP12, RPS15A, NDUFA13, RPS11, FPR2, EPSTI1, ARPC1B, RPL35, NCF1, S100A11, RPL15, NR4A2, RPS21, TMBIM6, TLR8, EPC1, IFIT2, EAF1, ICAM2, RNF149, LRRK2, ANKRD22, PLAUR, TAMALIN, ISG20, MT-ND3, IFI16, SOX4, RIPOR2, LMO2, TYMP, HSBP1, ITGAE, MS4A7, STIP1, RBM47, MARCKS, ARL4C, STOM, RPL10, MT2A, MYO9B, FCGR1A, UBE2L6, EIF3L, SAMD9, GBP2, HLA-DQA1, LIPA, HLA-DPB1, ZFP36, IFIT3, ADGRE5, WASHC2A, PNISR, RPS23, LILRB1, NDUFB3, RPL18, MT-ND4L, SIGLEC1, RPL22, IFI35, TLR7, HNRNPA2B1, HLA-B, KLF6, CD300A, JAK2, TMEM123, MAFB, DDX60, ST8SIA4, LY96, IL17RA, CBR1, LIMS1, IFI27, FOSL2, MAP3K1, HCK, SMIM14, RBP7, CASP1, EIF2AK2, IFITM2, RPL27, SLFN5, ATP6V1B2, TOMM7, MX2, ISG15, TAP1, CD300E, CX3CR1, RPS7, APOL3, BZW1, SNAP23, BASP1, VAPA, FCER1G, NT5C3A, CD52, PARP14, TMA7, RPL23, CYP1B1, IFI44, WIPF1, GM2A, RPS25, FYB1, NKG7, CXCR4, LAP3, RPL31, GCH1, ID1, CTNNB1, SMAP2, SLC7A5, SPATS2L, BTN3A2, LARP1, KLF10, CCL3, RPL3, RPS12, DOCK8, PDK4, HLA-DRB1, BHLHE40, LAMP2, FGD2, SLC25A36, DBI, PCBP2, ETNK1, PLAC8, G0S2, GIMAP7, HINT1, APOL6, PLAAT4, PRDX1, RPL36, CALHM6, TKT, ACTR2, RPL4, P2RY13, IER3, TXNIP, CCR2, EIF3F, THBS1, TOMM20, DTX3L, B2M, MALT1, RSAD2, NR4A3, BTF3, RPL19, IL32, VIM, VAMP5, SAMD9L, PPBP, RPS29, FKBP15, KCTD12, IRF7, WSB1
Column: mmc4.xlsx-Strategy_3-MIS-C_CoV-2_vs_CTL

Genes (764): CARD19, MAT2A, GTF2I, MFSD1, ZFP36L2, NFAT5, ATP5IF1, KLF6, GOLGB1, PLP2, RHBDD2, PSAP, ALDH2, EIF5, PCGF5, FURIN, TREM1, PARP8, TMOD3, VSIR, S100A12, ITGAX, MARCKSL1, TMEM158, NRIP1, GMFG, RPS6KA3, MBNL1, MAPKAPK3, P2RX4, AGTRAP, PLIN3, SMAP2, CD44, NUP214, ATP5F1C, SERPING1, HES4, PTBP3, FAM111A, ATM, CALM2, SNX10, APOBEC3A, CCL3, HSD17B11, SELENOF, MT-ND3, BRD4, LAPTM4A, CTSZ, MT-ND5, TMBIM4, DAD1, LNPEP, SYAP1, DPYD, CXCL16, ARID1B, IRAK3, SH3BGRL3, SDS, TRAF3IP3, FCGR3A, CLU, PADI4, DDX46, LUC7L3, CCL7, RIPOR2, ASGR1, BCL11A, CD81, SKAP2, MT-CO1, HSPD1, LPAR6, RAB31, IGF2BP3, PCIF1, QPCT, CSNK1A1, NDUFB10, ANKRD11, SQSTM1, SPTLC2, HBB, UTRN, LAMTOR1, GGA1, CEBPD, SKIL, HNRNPH1, RAP1B, DDAH2, ROCK1, EIF4H, RSRP1, TOB1, PPP1CC, TIMP1, MPP1, COXFA4L3, OAZ1, TCF7L2, MAP4K4, ARHGEF6, EIF4A2, LGALS2, SSR1, CANX, SERP1, MAFB, BCL3, CPNE3, PARVG, SH3KBP1, COMT, TAOK1, STX7, INSIG1, GIMAP1, TLNRD1, NFKBIA, ANXA1, HIPK3, ATP5F1D, HNRNPU, DEDD2, CLNS1A, R3HDM2, HNRNPA0, ANKDD1A, TAB2, SLC6A6, AHNAK, DOCK8, AGTPBP1, GPR65, JUN, SEC31A, FTL, ADD1, PRKX, MFSD12, SIRPA, FOLR3, VPS36, ANAPC5, RHOC, MNDA, CALM3, SPG21, MYL12A, NPM1, FAM107B, NIN, ORMDL1, LRRC25, LGMN, IRF1, SEC62, TMEM154, NARS1, CD163, GNA12, GCA, ILF3, BOD1L1, GDI2, RCBTB2, ST3GAL1, ZBTB20, JAK2, KLF3, CDV3, TNFSF13B, RNASEH2C, CLIC1, NAPA, DHRS4L2, STMP1, MYO9B, DYNLL1, HLA-DQB1, KDM6B, BZW1, SLC43A2, SMAD3, PYGL, KMT2C, NDUFB2, PLXNC1, CD36, ASPH, ANKRD44, LILRB4, CD93, DRAM1, EZR, PCMTD1, LY6E, PTGER2, RNF187, ITM2B, NDUFS6, CSF2RA, ARPC1B, TKT, YBX1, CLEC7A, TBCA, PPIF, ABCA1, SCP2, TUT4, CDKN1C, LHFPL2, PPBP, RAB20, ARPC5L, IFITM1, CLEC4A, MGLL, COMMD6, LILRA1, TMEM230, SNX9, NFKB1, SLU7, RNASE6, ZBED11, DNAJC10, PFDN1, MTSS1, ANAPC16, SPHK1, CELF2, MIS18BP1, LAPTM5, ENTPD1, CXCL3, PLAUR, ODC1, FLNB, RAB3D, EVI2B, USP48, G0S2, CR1, HERPUD1, BST2, S100A9, EIF3M, GNAQ, MYCBP2, MRPS34, SELPLG, EPN1, ENO1, DDX17, SLC25A37, RAPGEF1, STK17A, RAPH1, RASGEF1B, JUNB, SAMD9, CXCR4, BNIP3L, HMGN3, TANK, CHST7, IFITM3, AGO2, CD63, EIF2A, CREM, SYNGR2, KMT2E, MT2A, RASSF4, FXYD5, EIF6, CTSD, FCN1, SULF2, SLC66A2, DUT, HIF1A, WNK1, CHD2, C2, SLK, PAK2, ATP6AP2, IL1R1, SERPINA1, DOT1L, MPEG1, HMOX1, PRDX3, PARK7, F13A1, FOSL2, EMB, CKLF, SAMSN1, DUSP1, MOB1A, RPS26, H1-3, CD48, DDIT4, HNRNPA2B1, CLEC4E, TCF25, CHMP4B, ZBTB43, PRKCB, BCL7B, TRPS1, YWHAQ, IGSF6, PAK1, LPP, HEBP2, NEDD8, METTL9, FRY, SLC31A2, ZFYVE16, HLA-B, CD300E, NRIP3, SLC24A4, GAPT, LMNA, TTC3, GPRIN3, FGL2, DHRS9, CHD7, IL1RN, ARHGAP26, CAT, EREG, SHTN1, EPSTI1, PPT1, CD74, ALDH1A2, IFI27, SPI1, RBL2, ANKRD28, GBP1, EID1, ARPC3, MPP7, PSMD7, TNFRSF1A, HSP90B1, UBAP1, MT-ATP6, SLC3A2, NCOA4, RFX2, MT-CYB, MARCKS, VCL, SH3BGRL, KCTD12, SYNJ2, CES1, APRT, ATP6V0B, SRGN, ECE1, SEMA6B, HCLS1, NDUFB1, MAFG, BACH1, CIITA, OASL, CREB5, UBE2R2, TMEM70, REL, IFI6, PNP, PLIN2, GNA15, SMIM14, HLA-DRB1, TRIM44, HAVCR2, PANX2, HLA-DMB, TAF15, GPAT3, MET, ETF1, PLEK, GLRX, SMOX, ADA, LSP1, NCF2, EIF5A, BID, PTEN, BST1, ADA2, RNF130, VASP, CTSS, CD83, TCF4, CCL4L2, GAB2, GOLGA4, CD164, MDM4, PLXDC2, CD4, CTSL, NAGK, PPP1R15A, HACD4, NFKB2, LRRC58, EHD4, CD302, MT-ND4L, KLF10, C3AR1, LITAF, IQGAP2, OSTC, LARS1, IFITM2, NRP2, LTA4H, RALA, CASP1, ICAM1, PDLIM7, CYBB, APBB1IP, ARL4A, TLE3, VOPP1, WTAP, SELL, LPGAT1, MS4A6A, ITSN2, CAMSAP1, CXCL8, GNG5, CSF3R, AQP9, PHLDA1, RBPJ, STK38, FFAR2, CHD1, HMGA1, PRKAR1A, RB1CC1, VNN2, B4GALT5, HEXB, H2AC25, RPS11, LAMTOR4, ATP6V1F, DHRS3, GBP5, NPC2, RPS3A, TMEM123, PLCB1, MT-ND2, KCNE3, NAMPT, METRNL, ATG16L2, GNLY, BIN2, SPAG9, PLEKHO2, TALDO1, NINJ1, RNF145, RFLNB, TPD52L2, ZNF385A, ZEB2, UBALD2, THBS1, IRAK1, ARID5B, RGS18, DPYSL2, PDE4A, SSBP1, TBC1D5, PTPRC, ADAM17, SLC15A3, S100A8, EMD, CMPK1, MAPKAPK2, OGT, CD82, VCAN, ANKRD12, FAM20C, ACTR2, MGAT1, LY86, LGALS3BP, GATAD2A, ITGB1, RSRC2, SNRPB, MT-ND4, ARF6, CSTA, IL17RA, SORL1, RALGDS, TNRC6B, HLA-DQA1, CTNNB1, GBP2, HSPA1A, VPS13C, SERPINB1, REX1BD, N4BP2L2, DSE, THAP4, RNPEP, AP1S2, TSG101, B3GNT5, GLIPR1, CXCL2, HLA-DRB5, EIF4EBP1, ADI1, H2AZ1, LGALS3, RNF213, HLA-E, RELB, TUBA1C, VPS28, EIF3E, TSPO, PYCARD, ATF4, GNA13, FNIP2, EML4, SERPINB6, MAPK1, H1-4, ARHGDIB, TFEC, CITED2, SAR1A, BRAF, DUSP4, EMP3, SLC8B1, NCOR2, IFI44L, MGST1, WDR1, RTN3, UPP1, EIF4B, KCNK6, GASK1B, TOP1, CD46, ARID3B, TNIP1, EMP1, NUCLEOLIN, CAST, EVI2A, FCER1A, HMGB3, RAB8B, CARD16, XRCC5, APEX1, FAM133B, OGFRL1, FBXL5, PRRC2C, LRRK2, CCR1, GLUL, NR4A3, TLE4, DUSP6, CXXC5, ATP2B1, AOAH, PHACTR1, CLEC12A, DOCK4, OSTF1, SLC25A6, POLE4, PLBD1, FLI1, FYB1, USP12, C1QA, ZYX, TUFM, APAF1, USP47, FTH1, LYZ, GSTO1, RPS4Y1, ATP6V0E1, ETS2, FAM120A, TXNIP, ITGA4, ZFP36, SLC25A5, HLA-DQA2, BCL2A1, ATRX, SWAP70, PLEKHM2, CCL2, SMAD2, UBE2D2, IL1B, NAIP, EIF2S3, LILRB2, CD68, NEU4, CD86, SRC, LYST, PTPN7, INHBA, SAMHD1, ANXA6, POU2F2, VAMP8, TMPO, ADAM28, CXCL1, CYP1B1, CNOT1, CCDC71L, RBP7, C5AR1, JARID2, IL13RA1, IRF8, HMGB2, HLA-C, ARID5A, PTGES, EHD1, HSBP1, PTPN1, RCSD1, SPCS1, IFT20, TMEM170B, GABARAPL2, GABARAPL1, ITGAM, ZNFX1, PRKDC, HLA-A, DDX3Y, PIK3R5, MEGF9, RPL23, MECP2, YWHAB, ATP5MC3, S100A11, ARPC5, SERPINB2, RHOG, MARCHF1, SDC2, ACAP2, GTPBP4, RAB27A, CPPED1, PPDPF, YTHDC1, NCF1, MEF2C, FABP5, PHKB, GSTP1, QSOX1, P2RY13, SMARCA2, WARS1, DOCK2, MAVS, SRA1, NRDC, SQLE, KLF2, GRINA, RGCC, DOCK11, PLK3, EIF1AX, SLA, GLIPR2, DYNLT1, TUBB6, RUNX3, BTG1, SAT1, AREG, IDS, FOS, BASP1, SSR3, GAPDH, RAB11FIP1, EIF2S2, VMP1, ALDH1A1, CD84, OTOF, HSPA8, JAML, IFNGR2, CCL3L1, NDUFB5, BLVRB, SLC7A11, ARPC4, IER2, ITGB8, RNF149, TIPARP
Column: mmc4.xlsx-Strategy_3-Acute-Inf_CoV-2_vs_CTL; mmc3.xlsx-Fig4-_Acute-Inf_CoV-2_vs_CTL-Monocytes_cDCs_pDCs

Genes (412): RIOK3, ARF6, DDIT4, H2AJ, PGAM1, CTSL, LGALS3, DENND3, DMXL2, ATP6V0E1, RNF213, VOPP1, ADA2, ENO1, IFNAR2, PSMB8, INSIG1, SLC25A37, DOCK2, DYNLL1, CANX, AGFG1, RCSD1, RPL37, PSME2, ANPEP, PSMB9, ARRDC3, ANKDD1A, NDUFS6, TLR2, CTSD, APOBEC3A, HSPA1A, HSP90AB1, BPTF, FGR, ZBTB20, ZNF395, LUC7L3, FAM107B, RPL21, TFEC, DHRS3, TIPARP, CPEB4, CCDC71L, SMOX, PGPEP1, MBNL1, RAB8B, CASP1, KLF6, CXXC5, IRAK1, MT-ND4L, LARS1, BZW1, RBP7, BNIP3L, CYTIP, BST2, DDX17, SPI1, TMEM154, AHNAK, ERO1A, STAT2, MT-ND3, FAM20C, GK5, PDK1, SP110, NDUFA3, AP1S2, LAP3, TAOK1, FABP5, PTPN6, RPS21, LHFPL2, SAMHD1, FYB1, TMPO, SLC11A1, CXCL16, PLD4, JUN, MACROH2A1, TNFSF10, ABCA1, RLF, RNF145, S100A10, NABP1, MPHOSPH8, TUBB6, JAML, AHR, IL17RA, FNIP1, RALGDS, CD82, HLA-E, CIITA, HLA-DQA2, CEBPB, SWAP70, FGD2, PLXNC1, CD86, SMIM14, EEA1, DPYD, MEGF9, CD36, REL, BCL6, FAM20A, CSF1R, ITGA4, PAK1, MNDA, MPP1, GPAT3, CD300E, ZEB2, PAK2, EREG, CARD16, GPI, UPP1, CYP1B1, C1QA, GGA1, MEF2C, DPYSL2, MXD1, GNA15, ARPC5, CRIP1, GLUL, CIRBP, XAF1, COXFA4L3, GAB2, POU2F2, FLI1, CD84, ADM, BACH1, MAFB, LBR, MARCKSL1, CALM2, HERPUD1, SNX10, TRAF3IP3, SAT1, DOCK8, CLEC2B, ICAM1, KDM7A, MXI1, DDX46, SDC2, ATP5F1E, SRGN, TLNRD1, TBCA, JARID2, RPS27, RPL31, PLIN2, SELENOH, LDHA, NINJ1, UCP2, MYCBP2, ZFP36L1, BIN2, RICTOR, IDS, VIM, HMGN3, HCLS1, TAB2, TPI1, MAP3K2, NAAA, KDM3A, GIMAP7, ATP6V1F, IFNGR2, IRAK3, NUP58, LYST, NARS1, CPPED1, PRNP, SH3BGRL3, SLA, NDUFB1, IL10RA, PDLIM7, RPS29, STK38, HCK, QSOX1, TLE4, RBPJ, ZNF385A, STX7, TIMP1, ANAPC16, SLC31A2, YIPF4, HSPA8, RNASE6, NAMPT, MS4A7, SQLE, FAM111A, RSRP1, OSTF1, NEDD8, C1orf162, APBB1IP, RGCC, SMAD3, ATP5ME, HMGA1, TRIM22, LST1, EMP3, GIMAP1, ITGAX, ARL4C, TREM1, FAM133B, NR4A2, TRIM44, TLE3, SELPLG, CYBB, VPS36, TALDO1, JUND, ATRX, GSTO1, SLC43A2, CSNK1A1, FBP1, LCOR, SIRPA, DSE, DECR1, PLEK, RAPGEF1, NFAT5, TLN1, P2RY13, CARD19, LMNA, RPS4Y1, RABGAP1L, KMT2E, RAB10, IFI44L, MARCKS, NIBAN2, HLA-C, SNX18, GLIPR1, UBL5, BIN1, PYCARD, GCA, YWHAB, BCL2A1, CDC42SE2, GAPT, GDI2, ANKRD28, FGL2, SLC24A4, HSP90B1, PRKCB, UBC, KCTD12, MAP3K8, FTH1, CLEC12A, FCER1A, KDM5B, RPS28, RASSF4, GABARAPL1, GSTP1, MYH9, WDR26, NRIP1, TNRC6B, ATM, CNBP, GIMAP4, CAT, AQP9, HLA-B, HIF1A, BHLHE40, LGALS2, PRELID1, CTSS, APRT, CXCL8, OAZ1, ZNF292, TENT5A, ST8SIA4, MTSS1, CCL3L1, SMAP2, UTRN, ZYX, FAM91A1, ZBTB43, ANKRD44, CBX6, ISG15, NAGK, ADAP2, RFLNB, MYL12A, MX1, NCF2, RPS10, ASPH, TPD52L2, GAPDH, KLF2, OAS1, HK2, SPAG9, ATP2B1, TNFRSF1B, FOSL2, HMOX1, CXCL3, HVCN1, TNFSF13B, IQGAP2, IGSF6, LRRK2, ATP13A3, RAB11FIP1, VPS35, G0S2, SRA1, MIS18BP1, EMD, THBD, CLEC7A, PHC2, GABARAPL2, ATP5MK, HILPDA, RPL37A, METRNL, LILRB3, GPR183, IRS2, S100A8, NDRG1, CD63, MS4A6A, TRABD, NAA50, IFI16, KLF3, ZFP36L2, EMP1, CXCL2, ANGPTL4, CHD2, CD302, SKAP2, ANKLE2, H4C3, COMT, MPEG1, PFKFB3, BTG1, FTL, SLC2A3, SPN, IRF7, NLRP3, GPRIN3, BNIP3, DUSP6, VPS13C, CLU, RIPOR2, RAP2B, NAIP, SCIMP, VEGFA, SYNJ2, NIN, IL1RN, TBXAS1
Column: mmc4.xlsx-Strategy_3-KD_CoV-2-_vs_CTL

Paper: PMC8363470 (part 1 of 6)
